Gene lists read by software from the paper's tables and supplementary files (Rummagene). Names were converted to human gene symbols, whatever the organism studied; row order is not kept.

Genes (6): EXOC6, GAP43, GJA1, RALA, S100A4, TNFAIP2
Column: cancers-12-03069.nxml--TNT_Type_i_and_Type_ii_Transcripts
Caption: of fusogen and tunneling membrane nanotube-related transcripts in all glioma subtypes. Table 1 and **Table 2**  Expression of the tunneling nanotube-related transcripts in PDGx neurospheres of different subtypes: proneural (PDGx1, PDGx2), classic (PDGx3, PDGx4), and mesenchymal (PDGx5)TNFAIP2RALAEXOC6S100A4GJA1GAP43

Paper: PMC7590168
